Paper: PMC11698078
Gene lists read by software from the paper's tables and supplementary files (Rummagene). Names were converted to human gene symbols, whatever the organism studied; row order is not kept.

Column: sciadv.adn1927_sm.pdf-66-Unnamed_0
Genes (35): ATG12, C16orf89, C3orf18, CIBAR1, COG3, COPA, EIF3K, FAM177A1, FAM3A, FKBP3, FLNB, GRIA4, HAUS3, HELLS, MED21, MGA, MUC20, NDUFS7, PATJ, PLA2G15, RHOA, RPP30, RPP38, SLC4A8, SUMO1, TBCB, UBE2J2, VPS53, ZNF169, ZNF431, ZNF506, ZNF546, ZNF559, ZNF891, ZNHIT3
